Paper: PMC5028829
Gene lists read by software from the paper's tables and supplementary files (Rummagene). Names were converted to human gene symbols, whatever the organism studied; row order is not kept.

Column: ABI2016-1286510.nxml--Gene
Caption: domains. FASTA formatted protein sequences were submitted to the InterPro domain server (http://www.ebi.ac.uk/interpro/) [21]. **Table 3**  InterPro domain annotation for pigmentation associated python transcription factorsCREBFOXD3LEF-1MITFPOU3F2USF-1
Genes (5): CREB1, FOXD3, LEF1, MITF, POU3F2
